Paper: PMC5517520 (part 43 of 64)
Source: Rummagene, which extracts columns of genes from supplementary tables. Genes are given as human symbols even where the study used another organism, and not in the table's order.

Column: 41598_2017_5960_MOESM5_ESM.xlsx-Supplementary_Table_5-Unnamed_325
Caption: (PKSP) search to identify novel putative substrates of these kinases. The resulting search produced 1234**5**  Supplementary Table 5
Genes (651): GOLGA7B, NBEA, AXIN1, TOPORS, SRSF5, AEBP2, TAF1C, TNS3, GPR156, LRRK1, CDK12, CCDC177, SMG9, SEL1L, EHBP1, ARID4B, MAP3K3, DHX34, BATF, PLPP6, ASZ1, CARMIL1, DPP6, IRAK1, PNMA5, AFF1, NT5C2, FNTA, GOLGA1, RUNX1, MEP1B, C11orf42, BMS1, PGR, CP, DAB2IP, MYO18A, ZNF552, RBMXL2, CTPS2, MARK4, MATN1, ZKSCAN1, USP14, HNRNPA3, IRS1, EAF1, KIAA0232, DIP2B, PDE7A, DDR2, MTHFR, PRICKLE3, PRRT3, TTLL7, ZCCHC10, MEPE, ZFHX3, NBAS, PZP, OPTN, NFE2L1, SHISA9, HEPHL1, SRRM4, ITM2C, FLNC, SECISBP2L, TMEM121B, ZNF516, ARHGEF11, ERCC5, MCM3AP, SETD1A, LBX2, SOS1, OLIG2, ATF7, PHLPP2, SEMA4B, DHX8, CCKBR, ZC3H10, RTF1, RC3H2, AP3B2, PHRF1, CCSER1, TXNDC11, KLHL27, ZNRF1, TAB3, HOMEZ, CRTC2, SYNM, LIMS2, PCDH19, ARK2N, RCOR1, BRD2, CPAMD8, IGFN1, EIF2AK3, CCDC136, CACNG4, SVOP, DNMBP, JMJD6, SDR42E1, C6orf132, TSC1, LZTS2, C1QL3, WASF2, DEK, CTDP1, MUC5AC, LEO1, CCDC82, AGRN, CUX1, CASKIN2, RNF111, BCAS3, PTPRZ1, UBP1, ZNF804B, NCKAP5L, ZC3H11B, MYO18B, CNTN6, GPBP1, LRRC46, FZD6, KDM3B, ANKS6, SPATA20, DBNDD2, SDK1, HUWE1, OOSP1, FSTL3, LOC102725191, SLC34A3, RRM2B, RBMS3, FN3KRP, CNOT12, USHBP1, ZCCHC17, BRD3, CHD2, RBM27, WDR90, SRSF8, KDM4A, HEG1, TNRC18, RPN1, RSBN1L, MYORG, CLSPN, DNER, BTG3, CACNA1H, MACF1, MUC4, PRR13, PCDH15, PRICKLE2, CACNB2, RUNDC3B, PTCH1, FOXN3, LRRC4B, L3MBTL1, PAM, BAG1, CAMKK2, CWC22, PRG4, TRIM3, HOXB5, EIF4B, DOK7, SNRNP70, MYCT1, MAP3K21, GPATCH1, SUPT16H, KIF21B, DEPTOR, DOK4, DLX5, KIF2A, ACAN, GJB3, CWF19L2, CCNL2, CBX2, TMCC2, CEP192, CROCC, PKP3, MYO1D, ZNF587B, POGZ, PPP1R26, NUFIP2, SV2C, KCTD12, C7, DMRT3, ARID1B, CPAP, CHD3, PRKRIP1, KLF6, COL6A5, CATSPER2, KIF3A, ZRANB2, CCDC85C, NCBP3, SYNDIG1, PRICKLE1, MUC16, MTSS1, ALMS1, TMEM171, CLSTN2, ITGB5, MUC17, DOCK6, ADAM32, TRA2B, RIMS1, FGD5, EPB41L2, EMSY, NOL4L, TP53I13, GAB1, LUC7L3, LRGUK, SRGAP3, FRMD6, SZT2, POM121L2, SEMA3F, C1orf115, DCAF5, PUM2, EFCAB3, CHD8, CLK3, SNAPC4, CACNG2, CPSF7, SRRM5, PWWP3B, AUTS2, KRT24, RESF1, PJA2, UNC80, FAM219A, ESPN, PPP6R1, BCLAF1, ZDHHC1, RBMX2, NT5C1B, RIMS3, ZNF571, F2RL1, CDC25B, PHLPP1, BUB1B, RRAD, E2F7, FAM133A, GPATCH8, PLEKHA3, ZBTB34, ZNF469, MUC19, PCDHB3, BRDT, ANKZF1, KRT76, SRCAP, PIAS2, YTHDC1, ZZEF1, NKAP, PRPF3, MEP1A, TERF1, CD6, CGNL1, SNRNP35, FASTK, ANKS4B, C12orf43, NRG2, GPALPP1, FST, NKX2-3, AKAP6, CFDP1, TMPPE, MEIOSIN, VCF1, NCOA5, ZNF646, RTN2, HRH3, AP3B1, DDX46, SOX4, C19orf33, SRRM2, SH3BP5L, TSSK1B, SRSF9, RTN4, DUSP16, ZNF496, KBTBD7, INTS3, ARGLU1, DNAJC1, TCOF1, MTUS2, PPP1R14D, BAZ2B, RBMXL1, KAT7, TMEM230, SOX11, SRCIN1, MAP1A, TUBAL3, ZNF410, CCM2L, KDM7A, TTF1, GCNA, PDE4DIP, ITGB7, RAI1, HECTD4, THSD4, BOP1, ARHGAP39, CHD4, TUT1, PER1, CERS2, C1orf52, CACNG8, PPP1R12B, RBAK, EIF4G2, PRPF38B, LYSMD2, RBM26, ZNF185, MIER2, USP31, KMT2B, SPIDR, PCNX1, COBL, BCL6B, ARID4A, PCSK5, MARK1, SELENOK, PNN, NRG3, BRD4, HRNR, ZFHX4, RBMX, DDX3Y, ANKHD1, ANKRD17, LMNB1, SNX13, AKAP12, ODAD2, LLGL2, USF3, SUSD5, RASEF, RYBP, CGN, TMEM40, RCC2, GLI1, TONSL, SALL2, GOLGA3, STARD9, PTPRN, MPRIP, RNF212B, FOXP2, SAXO6, POU2F2, DST, BLOC1S3, MYO15A, SLC29A3, RGS12, ITGB4, GARRE1, HASPIN, PGM2, UBE2Z, NKTR, TMEM132D, C2CD5, PCIF1, PSG3, DDX3X, PMS2, UCN3, ADAMTS1, R3HDM2, BRWD3, CCAR2, GOSR1, SNED1, SRRM1, MAPK8IP1, ADAMTS7, IGSF3, EYA4, CEP128, SYTL2, CXXC4, SEC23IP, AFF3, CEBPE, CARM1, SV2A, PRDM2, FSIP2, ALG9, PPP6R3, PCOLCE, MDN1, MSH4, SLC4A3, SRSF2, RAB11FIP1, PIAS4, PGBDF, RBMXL3, DSPP, PDE4A, SETD1B, TCF3, PIP4K2C, TSC22D1, CELSR2, KIF22, BAZ2A, CAMK2G, ZRANB3, ZNF653, AGBL2, KCNIP2, PNISR, EXPH5, PPP1R14C, SPEN, GAS6, CCDC8, SIGLEC8, SKIDA1, SLF1, KANK1, POFUT2, CIRSR, OBSCN, FAM133B, PHF8, INSRR, ARHGEF17, ZBTB4, SYNE1, ALDH7A1, DNAH7, BRWD1, JCAD, ZC3H18, IFNL4, KCNT1, DNPH1, EML2, CLCN2, CACNB1, ATRX, RSRC2, PRKDC, EVA1A, ARHGAP24, NCKIPSD, STARD10, MERTK, PDE4C, MICALL2, SAMD14, GIGYF2, CDC14A, AGBL3, ZBTB21, YIPF2, MLLT1, SRSF6, CACNG3, NR1D1, RBBP6, RSRC1, MTSS2, ULK1, KCNIP1, EIF5B, IDUA, RIMBP2, APC, RBM39, ZC3H11A, IGFBP3, FXR2, TNNT1, TRPM3, PCLO, REXO1, SNRNP27, NUP214, ECSCR, MYH11, UBAP2L, RASAL3, SCAF4, IWS1, PGAP1, CYP26C1, SREK1, PHLDB2, ARHGAP21, SYNPR, TSEN2, BRMS1L, MED1, PPIG, ZNF814, ZBTB12, RPAP2, CCDC33, TRPM8, BARHL1, HIPK2, CBARP, SHQ1, ZSCAN10, FRY, AFF4, FRYL, CAND2, FHOD3, CHRM1, ARL6IP4, POLA2, DNAJC18, EVX2, FAM193A, RALGPS1, BTAF1, TTBK1, MTTP, PLEKHA6, PAFAH1B2, LUZP1, CHD1, SPATA24, FNBP4, MLLT3, SORCS2, PCDHA9, NOLC1, OSBPL10, INSM2, AGBL1, PITPNM2, TNIK, ZNF703, CSF1R, PGBD5, HSPB7, HNRNPA1, WNK1, VCAN, PJA1, MUC6, PRPF40A, BIN2, SCHIP1, KIZ, HIVEP3, ZNF821, ZNF462, SACK1H, PPP1R3A, BARX1, KAT6A, CCDC61, TRIM66, SCN1A, EAF2, NAP1L3, PCDHB6, CHD9, ANKS3, PACSIN1, SCAF1, KIAA0513, TAF1D, C1orf116, MEGF10, WDFY3, MATR3, DVL2, NPHS2, MAGI1, JPT1, RNF146, ADNP, USP47, RLF, HDGFL2, ZBTB47, DDX41, CWC25, CDY1, FTSJ3

Column: 41598_2017_5960_MOESM5_ESM.xlsx-Supplementary_Table_5-Unnamed_328
Caption: (PKSP) search to identify novel putative substrates of these kinases. The resulting search produced 1234**5**  Supplementary Table 5
Genes (856): ZZEF1, BANK1, NOX1, TLE4, DNAH3, PSTPIP1, ACYP2, ZNF768, YLPM1, HCFC2, SYNRG, CEACAM8, DLG4, EEA1, ELAC2, KCNA10, POFUT4, ADCY3, MATN4, PTPRD, RRBP1, LACTB, SCN10A, JHY, TEDDM1, PABPC1, TMEM121B, ACAD11, EFCAB8, SLC6A6, FZD7, ASXL2, CCDC170, KNL1, STK32C, L1CAM, SLFN14, RTEL1, PDP2, AHRR, MAP1B, C17orf75, AGO2, MYOM1, ATP1A4, POMGNT1, HERC3, TH, NDNF, SYNE3, INA, NOS1, EGLN3, ADAM15, NR1I2, ENDOU, SACK1H, ADAMTS1, UAP1, JPH2, ZNF716, CAPRIN1, ACOT12, INO80, NAA25, SDK1, ADAM23, MSRA, PTPRM, INPPL1, SUN1, NEO1, AKR1C3, FKBP5, CDKL5, TIPE1, GLYCTK, INHBB, LRFN4, SULT1A4, SLC6A18, CFTR, ANK3, GPR68, SMPDL3A, WHRN, PLCE1, STEAP3, PTK7, ICA1, MPP2, NDN, EYA4, RTTN, ADPRH, CYSLTR2, ARHGAP24, TACC2, MAK, THRA, CRYBG3, EPHB3, SRD5A3, RBM11, CSGALNACT1, PSMC6, ZC3H11D, FMO4, DDX50, CPLX3, PTGS1, FGF13, DPP3, USP32, CFAP47, SELENOW, CYB5R1, TCF12, SMARCA2, APPL1, MYL6B, RAD51B, TTL, LMAN1, SIN3A, SLC60A2, APPBP2, ITFG1, TM2D2, POGLUT3, PPP5C, GSTO2, AHNAK, STAP2, ITGA8, PCDH19, OR6Y1, MEFV, ACTR6, PIBF1, PRKD1, AVIL, AXIN2, PLEC, CLOCK, LCN15, LRP2, TMEM150C, SUPT16H, VIM, GNL2, MYO10, PRSS27, LENG9, CEP95, AP1M1, SPCS1, UPB1, SRP54, WDR75, SLC5A6, CWF19L1, ITSN2, NEFM, ARHGEF33, PRPF40B, STEAP4, AKNAD1, SPARC, PLEKHG5, CLPTM1L, TRPM3, NUP210, TTC14, MME, TBC1D9, CST9L, SPTBN1, DIDO1, OPALIN, OR11H4, NUDT15, MAF1, TGFBI, MATN2, TIE1, ROS1, MUC5AC, PRKD3, TMEM132A, PCNX1, ESPNL, ZNF233, PNPLA2, UNC13B, SYT10, TTC3, MTRES1, P2RX3, KRTAP6-3, RALGAPA2, UMODL1, OVCH1, GALK1, PRR23E, EGLN1, AGO1, AFDN, PIEZO2, SORCS2, PALB2, PIGN, TRIP11, TNRC18, SYCP1, SLC6A17, SMG1, FAT1, ACP7, GTPBP1, MTCH2, ZNF14, PCDHB5, GGCX, PLEK2, CTAGE6, NIPA1, SMARCC2, ITGAL, TMEM120B, MUC12, EPHA3, MBLAC1, FKBP4, LAMA1, BCL2L1, GOLGA8S, TET1, MYL3, LANCL3, NUP210L, THSD1, SUGCT, NUDT6, PCNX3, RASGEF1B, RIC1, IRAK4, SLC15A4, TLE1, SEC31A, ADCY8, USP7, ARHGEF17, TLE2, GTPBP2, SHKBP1, EFHC1, CILP, FBXO21, NOA1, CARD9, COQ8A, AP5Z1, CTAGE8, PDZD7, FANCA, COL6A6, TMEM97, FRMPD3, ZNF208, WASHC4, CLASP2, ALMS1, TSC22D2, ECI2, SLC35G3, AHDC1, CACNA1A, PIGB, LYRM4, TSPOAP1, OPA1, ZDHHC15, MRPL48, PER3, MRGPRD, KHDRBS1, RNF167, TBP, TSC22D3, GABBR2, DDX3Y, RIF1, THRAP3, INTS6, CDC14C, ADGRL2, VWA5B2, PGM2, SECISBP2, FHAD1, UBR2, NT5DC2, ZNF214, EPHA6, DYNC2H1, TRPC5, TERB2, IGF2R, ERBB4, OGFOD3, MYL1, CRHR2, APBB2, PXDNL, CHRD, PAPPA2, MAP3K13, MYOZ3, IKZF3, SATB2, CFHR4, NBPF6, KLF10, ZC3H12C, TTC39C, CHL1, KAT8, VPS13A, AFM, UBTFL1, DNAH17, CDC23, WDR1, FAM193A, TAF1L, ST6GALNAC5, IFT172, CAPZA1, ANKRD13C, AGPAT1, ELFN2, SULT1C4, SIRT6, KIAA1671, DMXL1, TTC8, RPN1, DNASE2B, ZFYVE26, GREB1L, SPAG1, STK35, TRAF4, SATB1, GLRB, VSTM2A, LRRIQ3, RBM20, ZC3H12A, PC, WDR86, SSBP2, ASCC1, GRIK5, BARX1, TOPORS, UBLCP1, TCAF2, PLAAT2, CFH, SEMA3E, C4orf17, SFI1, MACF1, TK1, FARP1, LOX, SYNCRIP, DIS3L2, VEZT, AKR1C1, SART3, LILRA4, PNMA3, KLHL22, VWA1, PAQR8, RAMAC, DDHD2, RLIM, KRT1, BPNT1, PRLR, WNK3, CDK15, GRM2, FGFBP3, COPA, TPCN1, PPP2R3B, USP48, GUK1, ZFHX3, PLOD1, PRRC2C, ZAN, MED12, FIS1, TGFB1, VARS1, ATP13A3, KY, PTPRQ, MED13, MYL6, AKR1C2, PLD2, CHGB, EEF1E1, DCAF4L2, LARP1, TRIM42, SYK, SNAI1, DDX11, DICER1, DNHD1, FREM2, POGLUT1, ATP2A3, ITGB4, SLC45A2, AKT2, EPHB1, IL13RA1, MDN1, MXRA5, CLCA4, ADAMTS13, GSG1L, PSD4, ROR1, BBS12, TXNDC12, ACY3, GTF2E2, TJP3, SPMIP3, PKD1L3, ABCC5, U2SURP, MAMDC2, LIPA, CTAGE9, MIDEAS, HDX, G6PC3, TTN, FANCB, MOGS, SULT1A3, COL6A5, NETO2, FLG2, ANLN, GJA1, KANK4, IGFN1, THRB, RHOT2, ADAM22, RALGDS, TSLIG1, ALPI, SDK2, SLC24A3, INPP5F, GNB5, PRR14L, KIF16B, UGGT1, ZDHHC20, ARHGDIG, EPG5, DNM1L, PRAMEF14, SETD5, CPN1, SLIT1, PATL2, FN1, NTRK2, LRP1B, AFF4, SHANK1, ZNF285, SLC12A1, IBSP, RPL13A, VKORC1L1, AMMECR1, SPATA31H1, SOX14, EMSY, OR13J1, AKR1C4, RIPK1, NAV3, ADAR, ABLIM3, PNPO, ASB2, TEC, GBE1, LGALS3BP, TCERG1, SLC44A1, TRIM21, RP1, ITK, LTBP3, MYO18B, KIRREL1, SARAF, TIMP3, CTAGE4, NTSR1, SIRPD, CTAGE1, MMP28, YARS1, INPP5A, CST5, PCDH20, MDM2, ESYT3, ANKRD12, NIBAN2, TRPM2, CHD1, PGCKA1, UBOX5, CAPZA2, RSPH6A, TNXB, SETD2, LRBA, TLE3, PRKD2, CILP2, PLXNA1, TXNDC16, CECR2, ACVR1C, SLC5A5, STK24, CMYA5, AKAP11, AGO3, PGBDF, CPA4, EIF3J, ADORA3, CBLN3, ZNF611, KIAA1586, RIPOR1, PACRGL, SFPQ, PARD3B, KCNK4, ANKMY1, CHAC1, NCOA5, FAT2, LINGO1, PSMA3, MIA2, RBM41, GID4, PPIG, PKLR, HOXD3, PAH, ZPBP, TAF1, AKR1A1, DMD, ASXL3, IL20RA, CNTN1, ZNF850, L3MBTL4, QRICH1, UBE4A, EPHA4, MGAT5B, NCOR1, MROH1, SLC12A9, LRRC56, NOL4L, NEB, REV3L, URI1, KCNMA1, MCOLN2, IRX1, ASIC5, ESYT1, TBCE, CYLD, KCNG4, ABHD12, HASPIN, HOXA11, DOP1A, HNRNPH1, COA5, NTRK3, RBM24, PLSCR5, PKHD1L1, USH2A, METTL6, HUWE1, USP4, TBC1D25, DNAH1, OR13A1, TEPSIN, PABPC4L, ITPRID1, SPATA31A7, GRM4, NPHP1, SLC22A12, KRTAP25-1, ANK1, OTOF, KLHL3, PREX2, LAMA3, GGPS1, IFT122, CPQ, TBPL2, RBBP8NL, SV2B, ZGRF1, VTN, ITIH3, SEC24D, CDC50A, CD34, C8orf33, USP6, INTS6L, SACS, NEFL, SLC4A2, ATP6V1B1, GET4, TAMALIN, IGFBP1, RACK1, TMEM260, MRPL35, P2RX7, CDH11, KCNK15, CFAP44, ZDHHC3, HEYL, CWF19L2, CDK12, ROBO3, TYK2, AGO4, FLNA, LILRB5, EGLN2, HOXB7, KDM4C, SRMS, TRIM29, GOLGB1, PABPC4, ADAP1, SCRN3, ZNF608, LRP5, MYO1D, LDLR, EML4, PALM2AKAP2, PIKFYVE, LYST, IRGC, ADAMTS15, OR4K17, COL20A1, ADAMTSL2, NRL, ADAT2, TSHZ3, TMBIM4, CSMD2, RALGAPA1, MCM2, NBPF4, LRGUK, ZZZ3, PLAAT3, CCNL2, FBF1, SPMIP9, PARP15, SHROOM3, ADAMTSL3, LAMA2, ATP8A2, EDIL3, DSP, KCNT1, ANKRD46, SIVA1, SEMA5B, NBEA, APBA2, PRAMEF13, NRIP1, ACKR5, ENPEP, PPP4C, KCP, CTSL, TECTA, COL17A1, TMEM184C, BMPR2, CCDC9, SF3A3, MAN1B1, TRAF5, GKN1, CCDC138, SCN9A, SV2A, OR1L6, DSE, MARF1, RIOK2, CRNKL1, EEFSEC, VPS13D, WASHC5, ADGRA2, MTF2, ADHFE1, PABPC1L2A, IQUB, IFNAR1, SMYD2, PSMD3, TAS2R46, PLA2G4A, STPG1, NCOA1, ZMYND8, ANXA5, MCMDC2, ENPP1, ZSWIM2, SHANK2, ST6GALNAC4, SLC26A5, CHTF18, GRIK4, UBE2U, MYO1H, DPH1, LIPN, PRAMEF2, MTFP1, ABCB4, FREM1, PDE3A, ABLIM1, MYL4, TSFM, ADAMTS10, PRPF8, MAD2L1BP, NCSTN, TRIM39, FAP, BCKDHB, CCDC39, LRP1, CRIP3, PP2D1, CCDC66, ATP6V1B2, HYCC1, AP2M1, PES1, APAF1, SGPP2, F12, MIS18BP1, TBC1D5, HNRNPH2, CYFIP1, ITGB2, BLTP2, PTPRT, SPDYC, RLF, CD86, LHPP, PPP2R3A, CTAGE15, COL6A3, SETD1A, EFCAB6, PLSCR4, APOL3, NEFH, DRD2, IRS4, LRIG1, MEGF11, NTSR2, TSC22D1, ARSG, FBN1, ENPP2, LARGE2, CHRND, FOXE3, ERICH6B, SORCS1, CPED1, PRAMEF1, SLAIN2, TSHR, CXXC1, ATP11B, SYDE2, CPXM1, TMEM33, PARN, RBM12B

Column: 41598_2017_5960_MOESM5_ESM.xlsx-Supplementary_Table_5-Unnamed_329
Caption: (PKSP) search to identify novel putative substrates of these kinases. The resulting search produced 1234**5**  Supplementary Table 5
Genes (152): MYO7A, NR3C2, LMOD1, EMSY, PIGK, LMNA, NME7, UBN2, MAP9, NR2E3, SIPA1L1, GATA6, ADAMTS4, EGR2, MOV10L1, BBX, CHD8, RMI1, SEZ6, PMS2, MUC16, ERCC6L2, PDZD2, GDF3, TBC1D5, RGL3, MED23, DOCK9, DEFB130A, MED24, CELSR3, FAM47C, U2SURP, APC2, MUC5AC, ABI3BP, BAP1, FSD1L, CEP164, CES5A, C1RL, CDH8, TMEM132C, GCC2, GRID1, BRD10, KIAA1217, KANK3, USP24, LLGL2, GATA2, MUC3A, POGLUT3, PUSL1, NPDC1, OMG, WNK4, MTBP, PRR22, OR2D2, RB1, TET3, PRKAG2, KANSL1, CRTC2, ZNF335, TOX4, GDF6, PSRC1, LPA, LTN1, BLTP1, ICE1, PTPRT, FAM47A, NOL4L, GAS2L2, MARK4, MYBL2, CDH6, SH2D6, ARID1B, CACNA1S, MKI67, MLIP, PRR4, PABIR2, NFIB, BCL9, EHBP1, LVRN, BZW2, INO80, ZMYND15, KDM2A, HMGCL, UBAP2L, TERB1, SYTL5, EGFL6, TEX44, SORCS2, ZFC3H1, GPATCH3, FLNB, OGA, MUC19, DNAJC6, EXPH5, PRG4, CFAP57, LILRA4, PCYT1B, ZFHX4, ZNF19, CSNK1D, KANSL1L, TENM3, GP1BA, FOXP2, SORBS2, COPG2, PLD3, MTUS1, TRIM59, POLR1G, ZNF280A, IRF2BP2, FHIP1B, IVNS1ABP, TANC2, IQCK, CNOT3, BCAS3, PTK2, PLEKHN1, GPRIN3, DTNB, SYCP1, FLT3LG, PACS1, KBTBD13, CHD5, SEMA6D, CLCA4, ANLN, PHIP, CNST, NPAT, GNG3, MIOS, PER3

Column: 41598_2017_5960_MOESM5_ESM.xlsx-Supplementary_Table_5-Unnamed_330
Caption: (PKSP) search to identify novel putative substrates of these kinases. The resulting search produced 1234**5**  Supplementary Table 5
Genes (544): RTL9, SECTM1, TFEB, MLXIP, WBP11, KCNQ5, ALPI, LRRC72, ATF6B, SLC12A7, LSM14B, HADH, MRI1, HDGFL3, FOXI3, C11orf96, MYD88, LURAP1L, ATP6V1D, ICE2, SNX18, MYBPC1, TRIM26, EEIG1, POFUT1, ZFHX3, WDR4, COMTD1, NXF2, SRCAP, ADGRE3, ZC3H6, GDF11, CECR2, RRN3, PLEKHO2, IL6R, DGLUCY, HCRTR2, SYTL4, MEF2A, MKI67, GUCY2F, HECTD1, PRUNE1, TMEM91, ZC3H18, POU6F1, GPS1, PRKCSH, HMCN1, LOC102724428, KNTC1, CYP2R1, MED12, MYBPC2, OXER1, SNAP91, KLF9, ZNF608, FETUB, MLLT6, CFAP97, SHANK2, C22orf42, AZU1, DUSP7, TNS2, MUC16, HNF1A, RNF144B, PCDHGA6, ZFHX4, THADA, FHOD3, FAM171B, PCDHB3, SOS2, DNHD1, GFOD1, NFE2L1, USF2, DEPDC7, PCDHGA5, HM13, OGDH, RTN4, TFAP2D, HSD17B4, TBC1D2B, FLVCR2, SBF1, OTOG, RNF128, RIMS4, ATP6AP1, NRXN3, SRF, ITGAX, SEL1L3, BCLAF1, VAX2, GDPD4, SLC10A4, DEAF1, PITPNM1, EFCAB3, HR, PCDHGC5, IRAK3, SRM, AHNAK2, WHRN, POM121L2, ATG2B, PLK1, EXOC2, URB1, SCAF1, GRK3, SPATA7, CYB561A3, MUC5B, TMEM190, MIEF2, TMEM108, CEP250, MAPK6, SIGLEC9, LY6E, NBEAL2, NEGR1, MYO3B, L3MBTL1, PCDHB4, CCDC142, RPS6KA6, MON2, FANCC, TBC1D22A, DPH2, MBD6, PCDHGA2, TRPV4, LHX2, NOP9, TEPSIN, SLC1A4, SIGLEC12, ELAC1, MEI1, WDR1, RAPGEF6, PAG1, LRRC37A, RECQL4, SORL1, ABHD18, ATXN7L3, USP25, PTOV1, CTDSP2, ACRV1, PDE4DIP, ECE1, SRPRB, PPP1R9A, ENTREP1, SPPL3, RNF111, CD300C, VSIG8, SUSD4, UBN1, YAF2, MITF, OGN, TMC3, C11orf87, ZNF544, VPS50, RPS6KA2, EMILIN3, PCNA, LRRC37A2, RIMS2, KDM3A, CAMSAP1, LMO7, OPLAH, DMXL1, MAP3K11, VPS13B, PATL1, CPAP, MXRA7, PCDHGA3, MDN1, AGAP3, TMED3, NISCH, ENTPD3, GRAMD2B, ROBO2, TSHZ1, RIMBP2, FAM117B, SPATA31F1, ANK2, VPS4B, RABGAP1, CCKBR, WDR24, TRIM23, PCDHGA1, BIRC7, TPCN1, ZCWPW1, CDX2, ATXN7L2, SLC24A5, MSTN, PPFIBP2, FAHD1, PER3, PRAG1, GATD1, SRI, CAPRIN2, CYP3A7-CYP3A51P, HCN4, GPRC5C, PIP4K2A, FAM86B1, SMG6, PAX5, ADGRG1, COL15A1, SLC7A3, SEMA6C, FUCA2, ALX4, ANKRD12, DMTN, ATP1A3, KLRG2, KDM5C, AMIGO2, RTP3, VSIG10L, ACD, INO80D, GRM4, PITRM1, UBR4, IFFO2, PCDHGA7, ATOH1, PCDHGA4, TEP1, RELL2, LRRC37A3, CREBBP, GIGYF2, MKRN1, ZP3, ABCA13, PLA1A, TAF4B, POMK, LPIN2, ZBTB49, ZNRF4, C1orf87, TRARG1, COPS5, HDAC9, ARHGAP33, MTMR9, SLCO5A1, CCDC88C, SPEG, NKX1-1, PCDHGA10, ROBO3, PKD1L3, CDH18, STOX2, CD72, FAM171A1, FREM2, SEMA5B, CDHR1, STAB2, OR51G2, INO80E, C1orf167, DYNC1H1, ROBO1, PMM2, PCDHGC4, MXD4, NECTIN2, COASY, CNTN1, RFFL, DPP3, MEGF9, BCL9, SLC9A3, MCC, INTS11, HIPK3, STARD8, ANKS1A, MAMSTR, TRPA1, GHDC, NECTIN1, SH3PXD2B, FGF21, SPNS1, DCLK1, KLHDC7B, CARMIL2, RPGRIP1L, ITGAD, SIGLEC14, CNTROB, FGFRL1, CCDC73, DMXL2, CEP152, CTPS1, MTMR3, GCNA, NCOR1, KIAA0586, RHBDF2, PIAS1, SHKBP1, RREB1, GRK4, RAB20, TTLL8, PCDHGA11, ANKS1B, CLIP1, ZNF746, CNOT1, GPR137C, BICRAL, HDAC4, SETD2, DCST1, CYP26C1, BIRC6, CPSF7, USP19, ZNF512, LY6G6D, FOXA3, KIF14, ZSWIM8, PI4KA, PRR36, KLHDC4, USP22, SLAIN2, TRIM66, FOLR2, COL17A1, OR56B1, BCORL1, ASXL3, FAT3, ALKBH5, TMEM52, ZNF687, NACA, CMTM7, PAQR6, SRRM2, MED24, KIF1B, TRIM27, KCTD9, VPS8, AKAP6, C1orf198, ZEB1, PDPK1, PPFIA2, ADNP2, PATJ, HEY2, EPB41L1, TBC1D10B, HHIPL2, USP43, TACC1, ZFAND6, PCDHGA8, PKDREJ, ZC3H14, DAGLA, RPAP2, MYO15A, PTCHD4, SPNS3, DAB2, MYOCD, HABP2, IRX4, DCAF1, PCDH9, DST, PRRC2A, CACNA2D1, DSE, SYNE2, TMEM70, BAHCC1, ZFYVE26, SNRNP35, CEP68, CASP8AP2, SCG5, ZBED6, ITGA7, NCKIPSD, FBRS, RAD54L2, GTF2IRD1, RIPOR2, WNK4, BHLHE40, CACNA2D2, SPHKAP, PCDHGA12, VAPB, HELZ, JMJD1C, CD300A, MCF2L, ROBO4, NPHS1, DENND1C, HIRA, USP24, SEC24B, ARHGAP32, CELSR3, PINX1, NUDT10, CHRM5, DPEP3, PRKAA2, ARHGEF4, CDH8, TSHZ3, NUDT11, FCRL5, ICAM1, MKNK1, FSIP2, PHB1, ADAMTS12, TSEN54, PASD1, IL12RB2, PIGK, FMNL1, NHSL2, NRG1, PODXL2, NYAP2, FGFBP3, SMG5, PXN, MAPK7, CD109, PCDHGA9, SETD1B, ERN1, FAM167A, MFSD2B, PHF2, ZNF280B, APAF1, ANKRD28, ZC3H12B, PBK, BRICD5, VCAN, ZNF358, ALB, GJA3, CEACAM7, PROSER3, MAST1, C2CD5, RANBP3, PHF13, SYNPO2L, SYNM, DPEP2, DNAJB12, CARMIL1, NDNF, MYCBPAP, MTA2, CTTNBP2NL, PDXK, ZFC3H1, PRRC2C, DCHS1, SIGLEC7, KANSL1L, SIK1, PPP1R26, NCOA2, PRPF40A, IQGAP1, DLC1, CFAP45, IL21R, PPP4R2, SRPK2, SMC5, CLDN23, FAT4, SPAG8, PRUNE2, DCAF4L1, WNK2, RAB17, BLTP1, ZFYVE9, IARS1, PODXL, LRRC7, KLHL5, SKIC8

Column: 41598_2017_5960_MOESM5_ESM.xlsx-Supplementary_Table_5-Unnamed_332
Caption: (PKSP) search to identify novel putative substrates of these kinases. The resulting search produced 1234**5**  Supplementary Table 5
Genes (18): ZNF407, ZNF703, CPD, ZFAND6, RPS6KB2, SYNGR4, WDR5B, AGXT, DLC1, FLI1, DNAH8, ULK3, ERG, INSYN2A, MRGPRF, SP9, GALNT6, CLEC4F

Column: 41598_2017_5960_MOESM5_ESM.xlsx-Supplementary_Table_5-Unnamed_333
Caption: (PKSP) search to identify novel putative substrates of these kinases. The resulting search produced 1234**5**  Supplementary Table 5
Genes (21): ADGRL4, R3HDM2, CACUL1, APPL1, NKX2-4, TENM3, SCAP, FLT1, DNAH3, MBD5, AGTPBP1, MED13L, CCDC66, EDEM1, PYGB, SLC25A45, ARHGEF6, F5, DLG2, RBM19, PLCG1

Column: 41598_2017_5960_MOESM5_ESM.xlsx-Supplementary_Table_5-Unnamed_334
Caption: (PKSP) search to identify novel putative substrates of these kinases. The resulting search produced 1234**5**  Supplementary Table 5
Genes (423): COMMD2, TRIM6, CHRNB4, MUC5AC, EPHA6, CAPG, HPS4, WDR19, NBEAL2, HSD17B4, FLT1, SUOX, TAS1R1, PTPN23, FCSK, PCDH9, TNXB, ZNF317, ANAPC4, PTK2B, ZSWIM8, LOC102724197, KRT76, TLL2, WNT2B, HTRA4, HS2ST1, ZNF318, RYR1, HOXD3, SYT7, ANKRD36B, HELZ2, NLRC3, NID2, PRRC2C, F11, ROBO3, EXOSC2, HDHD2, ZNF879, VPS41, ZNF480, CFAP70, RPAP3, G2E3, ITIH6, VWA1, PREX1, MBD1, ANOS1, ADCY7, LMO7, HOXA3, ZNF385C, EFS, FANCB, HIRA, TMEM33, CRISPLD2, MCM4, CATSPERG, GRIN2D, RPGRIP1L, HR, EFR3A, ZNF549, FAT2, BLNK, PLOD2, UBN2, PPP5C, BEGAIN, NAT10, UBTF, FXN, ADCY4, ZDHHC8, CD46, CYTH4, SCARB2, GLRX2, CACNA2D4, ARHGEF15, PRKAG1, FFAR1, KRT6B, ARID5B, SH3BP5, MAP1B, PFN1, PAEP, GSX2, SI, CRYGD, NDUFS7, CADPS2, TTC33, ITGA6, SERPINB7, FAM120B, ITGAD, ANGPTL7, XIRP2, PTPRD, SLC9C2, NKIRAS2, MET, PREX2, CNOT3, RAP1GAP, KATNB1, HNRNPUL2, NR2C1, DICER1, VPS13C, SPC25, DNAH6, CYP3A5, ACAD10, NEDD9, DNAJC25, LRRC75B, OTOG, FGF9, CASS4, ZNF302, PTPRJ, MTHFD1L, SMIM18, NR2C2, POLR1E, FBN1, PRKCG, MYO5A, MYBPC1, TDRD9, PRR27, ZNF534, PLXNC1, FAM86B2, PABPC1, CENPE, CSTF3, SF3A3, DNAH3, PLAC1, ADCY1, JAK3, PSMD11, ADCY9, KRT19, ZNF283, DSCC1, VWA8, CDC16, TTC28, IFT122, ROR2, NR5A2, PER3, ITIH3, MT-ND1, MROH8, OR52K1, SOS2, CRNKL1, AMY1A, FUT7, RBM12, DNAH7, IQGAP2, PSEN2, COL20A1, ZNF354A, PRKAG2, FUT9, ATP10B, NRAP, SH3TC2, HMGB2, HSPA12B, NLRX1, CNIH1, COL7A1, STAG1, BMP1, DRC10, KRT6A, IGDCC4, CLIC5, NUTF2, KRT6C, MORN5, BIRC2, ELFN1, GRIN2A, ADCY2, PCF11, PABPC3, PDE7A, MS4A3, PXDNL, TYW5, NUP210L, PEG3, RPP14, PSMD10, HNRNPK, CALHM4, DCHS1, LRRC37B, IL17RB, KCNK9, TERB1, CARNMT1, SPATA31F1, ITGAM, DLG2, ADA, DNAH5, B3GAT3, CLDND1, ALKAL1, CYP4F22, ANGPTL6, PBRM1, CCDC14, AGPAT5, TARBP1, STK38, ZNF25, KIF9, ARID5A, EPHX4, EFR3B, IL18R1, VAV3, ARG2, GLIS2, ODC1, ENDOU, MEX3C, AMY2B, NPHS1, SCAF4, ZNF181, ARHGAP33, STRBP, DNAJC25-GNG10, LAMA1, CDC27, SYNGAP1, CLCN4, MED13, DNAJA1, AMY2A, BPGM, WHRN, KLHL36, WDR25, PKD1L1, BNC2, COL6A1, ARMC2, SPDYA, SEC16A, ATP6V1B2, GRID1, ZNF667, CDH20, FSIP2, HNRNPR, TMEM161A, SIN3B, RIPOR3, C6orf132, ABCA13, ZBED4, MYL2, KRT3, CLNS1A, LAMA3, GDF15, CSNK1A1, OLFML3, KCNH6, SP100, POFUT4, SUPT6H, SLC25A12, MYO1D, ADCY8, FASN, TMTC1, GRIN2B, ADCY5, SLC35B4, TFRC, SLC7A3, ZNF616, TWIST1, UQCRB, ASB12, ASH2L, CDH22, NXNL2, ARFGEF3, PGLYRP4, PTAR1, CYTH2, TPO, RXYLT1, LAMA4, FAT1, RPS6KB1, N4BP2L2, SYNE2, DIS3L, TWIST2, TRANK1, TTC21B, OR52K2, LTF, FGGY, DDX18, BIRC3, GRIN2C, ACTR6, VN1R2, HS6ST1, SEL1L2, B3GAT2, KLHL41, KDR, AHDC1, PTPRF, BPTF, XAB2, NDUFB5, TULP4, ZNF518A, SIN3A, FBN2, TPTE2, SETD5, MTREX, ASB14, PDHB, ZNF322, KCNJ14, TTLL13, DNAAF2, TMEM232, TMEM181, NAA50, NAA15, KLHL17, HTRA1, IL11RA, ATG2A, IGF1R, CWC27, EP400, SQOR, DUOX2, PTPRG, RPS6KB2, ZNF546, RPL23A, DNAH8, GRTP1, VPREB3, NBEAL1, POLD1, RAPGEF2, ZNF75A, DENND1B, ANAPC2, DMAP1, ODF2, BCAR1, ST8SIA3, BCAM, ZBED1, ABCF1, YEATS2, MMP28, CEBPA, OPRPN, CFAP47, GALNT7, SLC7A6OS, HOXB3, ATP6V1B1, CKAP2L, ADGB, RUSC2, CDH23, PABPC1L, GRIK1, HMGB1, GDAP2, TPTE, FLT4, HYDIN, TARS3, TTC4, LONP1, SLC25A29, CNTN6, ATP8B1, ZNF14, LIPF, XPR1, ADCY6, SERPINA7, GDAP1, NMUR1, SLC35B3, FNDC7, DGKE, DCST1
